Paper: PMC5648033
Source: Rummagene, which extracts columns of genes from supplementary tables. Genes are given as human symbols even where the study used another organism, and not in the table's order.

Column: supp_062224.117_Supplemental_Table_S1.xlsx-Sheet1-Knockout_Gene
Caption: Supplemental Material
Genes (18): LSM6, XRN1, DCPS, UPF3A, CNOT3, CNOT9, EXOSC10, HBS1L, EDC3, CCR4, PAN3, PUM3, SKIC2, LSM7, LSM1, PAN2, SKIC8, UPF2
